Paper: PMC12512809
Gene lists read by software from the paper's tables and supplementary files (Rummagene). Names were converted to human gene symbols, whatever the organism studied; row order is not kept.

Column: 40001_2025_3183_MOESM4_ESM.xlsx-Cell-gene_name
Genes (1143): ABCA12, ABCA2, ABCA5, ABCC10, ABCC2, ABHD17A, ABI3, ABRAXAS1, ABRAXAS2, ACAD11, ACADS, ACAP1, ACAP3, ACAT2, ACBD4, ACE, ACHE, ACKR5, ACLY, ACP6, ACRV1, ACSM1, ACSS2, ACSS3, ACTG1, ACTL10, ACTR1B, ACVR2B, ACYP1, ADAMTS1, ADAMTS13, ADAMTSL2, ADCK5, ADCY10, ADGRG1, ADI1, ADPRHL1, AGRN, AK4, AKR1C2, ALDH1L1, ALDOC, ALOX5, AMACR, AMMECR1, ANKRD36, ANKRD36B, ANKRD36C, ANLN, ANO7, ANO8, ANO9, ANTXR2, AOAH, AOC1, AOC3, AP5B1, APH1B, APLP1, ARFGAP1, ARHGAP24, ARHGAP40, ARHGAP8, ARHGEF25, ARHGEF37, ARHGEF9, ARL8B, ARMC2, ARSA, ARSK, ARTN, ARVCF, ASB9, ASPHD1, ASTL, ASTN2, ATAD2, ATAD3C, ATG16L2, ATG9B, ATL1, ATP2B2, ATP4A, AURKA, AXIN2, B3GALT4, B3GNT4, B4GALT6, B9D2, BAAT, BANK1, BAZ1A, BBS12, BCAN, BCAP29, BCL2L10, BCL2L11, BCOR, BET1L, BIN1, BIRC5, BLACAT1, BLOC1S4, BNIP3, BNIPL, BORCS5, BRD8, BRPF3, BSN, BTBD7, C10orf95, C11orf71, C16orf86, C17orf113, C17orf58, C19orf47, C19orf73, C1QTNF12, C1QTNF6, C1orf116, C20orf204, C21orf91, C3orf62, C3orf80, C6orf120, C6orf52, C9orf152, CA9, CAB39L, CABLES1, CABYR, CACNA1F, CAPN5, CARD14, CARD9, CARMIL3, CASP1, CASP2, CASP6, CASS4, CATIP, CBFB, CBL, CBLN3, CCDC159, CCDC169, CCDC24, CCDC71, CCDC78, CCDC85B, CCDC87, CCL3, CCL4, CCNB1, CCNI, CCNO, CCNP, CD14, CD24, CD244, CD69, CD7, CD74, CD86, CDA, CDC14A, CDC27, CDC42BPB, CDCA3, CDCA7L, CDH17, CDH23, CDH24, CDHR2, CDK17, CDK18, CDK3, CDK5R2, CDNF, CEMIP2, CENPQ, CEP135, CEP20, CEP68, CEP97, CERCAM, CERK, CFAP161, CFAP45, CFAP53, CFAP70, CFH, CFHR1, CGN, CHCHD6, CHN1, CHRFAM7A, CHST6, CIART, CISH, CKAP2L, CKS2, CLBA1, CLEC18B, CLIC4, CLINT1, CLU, CLYBL, CMTM8, CMYA5, CNEP1R1, CNR2, CNTNAP2, COL23A1, COL9A3, COQ2, COQ8B, CORO6, COX7B, CPA2, CPAMD8, CPLANE2, CPLX1, CR2, CRABP2, CRAT, CRELD1, CRYL1, CSAD, CSPG5, CST7, CSTF2, CSTF3, CTC1, CTDSPL2, CTNNBIP1, CTSK, CUL1, CUL3, CUL7, CX3CL1, CYBC1, CYCS, CYP11A1, CYP11B2, D2HGDH, DALRD3, DAW1, DCAF4L1, DCPH1, DDX52, DDX6, DDX60L, DEGS2, DENND2A, DENND6B, DENR, DEPDC1, DFFA, DGAT2, DGKA, DGKI, DGKQ, DHCR7, DHFR2, DHRS7B, DHX34, DHX58, DHX9, DISP2, DKKL1, DLG1, DLG4, DLGAP5, DMTN, DNAAF1, DNAAF3, DNAH17, DNAH3, DNAJB5, DNAJB6, DNAJC30, DNAJC7, DNPH1, DPEP1, DPH6, DPY19L4, DPYSL2, DRC5, DRC8, DRP2, DSCC1, DSG1, DTYMK, DUSP18, DUSP19, DUSP3, DUSP4, DYNLL1, DYNLT2, E2F6, E2F7, E2F8, E4F1, ECT2, EEF2K, EEPD1, EFEMP2, EHD3, EID2B, EIF4A3, EME2, EML3, ENAH, ENPP7, ENTREP3, EOLA2, EPC2, EPHB4, EPHX2, EPM2AIP1, ERBB2, ERC2, ERCC2, ESCO2, ESPN, EVI5L, EWSR1, EXOC3, F8A1, F8A2, FAAP100, FAIM, FAM107B, FAM111B, FAM114A1, FAM120C, FAM133A, FAM171A1, FAM194C, FAM219A, FAM222A, FAM227A, FAM86B1, FBLN2, FBXL3, FBXO15, FBXO2, FBXO27, FBXO28, FBXO33, FBXO36, FBXO43, FBXO44, FCGRT, FCMR, FDFT1, FDXR, FERMT2, FES, FFAR3, FGD2, FGFR4, FGGY, FHDC1, FHIP2B, FHL3, FICD, FITM2, FKBP10, FKRP, FMO4, FNDC7, FOXD2, FOXP1, FRAT1, FSCN1, FTCDNL1, FUNDC2, FUOM, FUS, FZD5, FZD6, GAA, GAB2, GABBR1, GABPB2, GALK1, GALR2, GARNL3, GATM, GCM1, GDF9, GEMIN8, GFI1B, GGACT, GGH, GIMAP4, GINS3, GIPR, GLMP, GLS, GMIP, GMNN, GNAZ, GNB3, GNB5, GNG7, GNGT2, GOLGA4, GPAT3, GPATCH1, GPATCH2L, GPC2, GPD1L, GPR135, GPR146, GPR19, GPR63, GPRC5D, GRAMD1B, GRM4, GSDMA, GSTA4, GTF2IRD1, GTPBP2, GTSF1L, GUCA1B, H2AX, H2AZ1, H2BC12, H2BC26, H3-5, H4C12, H4C14, H6PD, HAAO, HACD2, HAGHL, HAS3, HDAC11, HDDC3, HES4, HESX1, HFM1, HGD, HHIPL1, HIBADH, HID1, HIVEP1, HLTF, HMGB3, HMGCS1, HMMR, HMX2, HNRNPA2B1, HNRNPH3, HNRNPM, HOMER2, HOXC11, HPCAL1, HPCAL4, HPDL, HSBP1L1, HSD17B14, HSD17B7, HSD17B8, HSFX1, HSFX2, HSPA2, HSPA6, HSPG2, HYKK, ICAM5, IDH2, IDUA, IER5L, IFI44L, IFNLR1, IFT56, IFT70A, IGFBP6, IGSF21, IL18R1, IL1R2, IL23R, IL4, IMMP1L, INCA1, INIP, INKA1, INTS2, IRX5, ITGA10, ITGA7, ITGAX, ITGB2, ITGB4, ITPKA, IZUMO4, JAG1, JMJD4, JSRP1, JUP, KAT6B, KATNB1, KBTBD12, KBTBD8, KCNA2, KCNA3, KCNC4, KCNN1, KCNQ2, KCNQ4, KCNS1, KCTD11, KHDC4, KIAA1671, KIAA1958, KIF11, KIF18A, KIF2C, KIF3C, KIF4A, KIFC1, KIRREL2, KLF10, KLF13, KLHDC9, KLK1, KLK2, KRABD3, KRT81, KRT86, LARP7, LENG9, LGALS2, LGALS3BP, LGALS9C, LHPP, LHX4, LIF, LIN7B, LINGO3, LMNA, LMNB1, LMNTD2, LNP1, LOXL2, LPAR3, LRFN1, LRP1, LRRC25, LRRC27, LRRC28, LRRC45, LRRC4B, LRRC75B, LSS, LTBP1, LTBP2, LTF, LYRM9, MAG, MAGEH1, MAMSTR, MAN2C1, MAP10, MAP2K6, MAP3K4, MAP3K6, MAP4K1, MAPK13, MARCHF2, MARS2, MARVELD2, MBNL1, MCM3, MDH1B, MED28, MEI1, MELK, MESP1, MFSD2A, MGME1, MIEF2, MINAR1, MIOX, MIX23, MMD, MMP25, MORN1, MPHOSPH6, MPI, MPZL3, MRFAP1L1, MRPL48, MRPL49, MRPL51, MRPS27, MS4A7, MSC, MSH2, MSMO1, MSTO1, MT1X, MT2A, MTMR11, MTRF1L, MTUS2, MUC13, MVD, MXRA8, MYC, MYCL, MYH15, MYL5, MYLIP, MYLK, MYLK2, MYLK3, MYO15B, MYO1F, MYO1G, MYO7B, MYOM1, NABP1, NAGPA, NCAPG, NCKIPSD, NCOA5, NCR2, NDC80, NDUFAF3, NECAB3, NEK11, NEMP1, NES, NEURL2, NFATC4, NHLH1, NHSL3, NIBAN3, NICN1, NICOL1, NKPD1, NLGN3, NLRC4, NLRX1, NMRAL1, NOA1, NOS3, NOXA1, NPC1L1, NPHP3, NR1D2, NR4A3, NRARP, NRSN2, NSL1, NT5DC4, NT5E, NT5M, NTAQ1, NUDT13, NUDT16, NUDT18, NUDT4, NUDT4B, NUDT7, NUDT8, NUP35, NUP50, NUP85, NUTM2A, NUTM2B, NUTM2E, NWD1, NXT2, OAS1, OAS3, OBSCN, OGDHL, OIP5, OPLAH, OPRD1, ORC6, OTUB2, OVCH1, OXLD1, P3H4, PABIR2, PABPC1L, PACSIN1, PACSIN3, PADI2, PADI4, PALD1, PANK1, PAOX, PAPLN, PAQR6, PARP15, PATL2, PBRM1, PBX3, PCDH8, PCED1A, PCIF1, PCK1, PCLO, PCNA, PCOLCE, PCSK4, PCYOX1L, PCYT2, PDE1A, PDE6B, PDGFRB, PDK1, PDP2, PDZD7, PELI3, PEX16, PEX39, PFKL, PGBD4, PGGHG, PGPEP1, PHYH, PHYKPL, PIGM, PIGO, PIK3IP1, PIN4, PIP5K1B, PIP5KL1, PIR, PJVK, PKNOX1, PLA2G2D, PLAC1, PLAC8L1, PLAT, PLCB2, PLCD1, PLD2, PLD4, PLEKHA6, PLEKHB1, PLEKHG3, PLEKHG4, PLEKHH2, PLEKHN1, PLEKHS1, PLK1, PLK4, PLPP5, PLPP6, PLPPR2, POFUT4, POLE2, POLE4, POLI, POLL, POMP, POP1, PPDPF, PPFIA4, PPIF, PPIL1, PPM1N, PPP1R3D, PPP1R3F, PPP6R3, PRAM1, PRAME, PRDM11, PRDX4, PROZ, PRPF38B, PRPF40B, PRPH, PRR18, PRR29, PRR5-ARHGAP8, PRRG4, PSD2, PSMA8, PSPN, PSTPIP1, PTCRA, PTGES, PTGS1, PTGS2, PYCR3, QRICH2, RAB10, RAB17, RAB23, RAB36, RAB37, RAB39A, RAB3A, RAB6B, RAC3, RACGAP1, RAD51C, RALB, RASA3, RASGEF1A, RASL11A, RASSF1, RB1, RBBP6, RBKS, RBL1, RBM23, RBM47, RCBTB2, RCN3, RDH16, REEP1, REEP6, RELL2, REM2, RENBP, REPS2, RETSAT, RFX3, RGS7, RHOB, RHPN1, RILP, RIMBP3, RIMS3, RIN2, RINL, RNF144A, RNF185, RNF215, RNF227, ROBO3, RP1L1, RP2, RRAGA, RSBN1L, RSPH10B, RSPH10B2, RTKN, RTL8C, RTN4RL1, RUFY4, RUMY1, RUMY3, RUMY4, RUNDC3A, RUNX3, RUSF1, RWDD2A, RYR3, SACK1H, SAFB, SARDH, SBK1, SCAND1, SCART1, SCD, SCML1, SCN4A, SCNN1D, SCRN2, SDHAF1, SEC24D, SEMA3B, SEMA4F, SERPINB1, SERPIND1, SERPINF2, SERPINH1, SERTAD1, SESN1, SETD6, SEZ6L2, SFPQ, SFXN3, SGSH, SH2D2A, SH3PXD2B, SHISA4, SHLD3, SHOX2, SIDT2, SIRT1, SKA2, SKA3, SKIL, SLA2, SLC16A13, SLC1A3, SLC24A1, SLC25A36, SLC25A45, SLC26A11, SLC26A2, SLC27A1, SLC29A2, SLC2A9, SLC33A2, SLC37A4, SLC38A2, SLC39A13, SLC43A2, SLC5A10, SLC60A2, SLC66A3, SLC67A1, SLC9A7, SLC9B1, SLCO2B1, SLCO5A1, SLF2, SLIT1, SLITRK5, SLTM, SMAD7, SMARCD3, SMC4, SMIM35, SMIM45, SMO, SNED1, SNPH, SNTA1, SNX16, SNX22, SOCS1, SOCS3, SOX15, SOX30, SPAG4, SPARC, SPATA20, SPATA21, SPATA2L, SPATA31H1, SPIN1, SPMIP1, SPOCK2, SPON2, SPRED2, SPRYD4, SPSB2, SPTBN2, SPTBN4, SQLE, SREK1IP1, SRRM3, SS18, SSH3, SSX2IP, STAG1, STARD13, STAT2, STK26, STK38, STK39, STPG1, STRA6, STX1B, STX3, SUB1, SWAP70, SYCE3, SYNGR4, SYNPO, SYT12, SYTL1, TAS1R3, TBC1D10C, TBC1D2, TBC1D30, TBKBP1, TBX2, TBX6, TCN2, TEC, TECPR1, TENT4B, TEX19, TFAP2E, TFRC, TG, TGM2, THAP10, THAP8, THBS3, THNSL1, TIGD5, TIMM17A, TIMM44, TIPE1, TJP3, TLCD1, TLDC2, TLE2, TLE6, TLN2, TMC8, TMCO6, TMEM101, TMEM129, TMEM134, TMEM145, TMEM150A, TMEM160, TMEM177, TMEM198, TMEM234, TMEM250, TMEM268, TMEM45A, TMEM71, TMEM81, TMEM8B, TMOD1, TNFRSF10D, TNFRSF21, TNRC6C, TNS4, TOP2A, TOPBP1, TP53INP1, TPCN2, TPGS1, TPM4, TRADD, TRDN, TRIM32, TRIM46, TRIM56, TRIM62, TRIM66, TRIM7, TSLIG3C, TSPAN14, TSPAN4, TSPAN7, TSPAN9, TSPOAP1, TTC9B, TTK, TTLL1, TTYH2, TUBB4B, TUBB6, TUBD1, TUBGCP6, TXNIP, TXNRD1, UBA3, UBASH3A, UBE2A, UBFD1, UCP2, UCP3, UFSP1, UHRF1, UNC13B, UNC13D, USP2, USP30, USP51, USP53, UTP25, UTS2R, VASH1, VIPAS39, VSIG10L, VWA5A, VWA5B1, WBP4, WDR48, WDR5B, WDR88, WFS1, WNK4, XCL1, XIAP, XKR7, XYLB, YES1, YPEL4, YTHDC1, ZBED8L, ZBTB12, ZBTB25, ZBTB26, ZBTB3, ZBTB45, ZBTB7B, ZC3H12C, ZCCHC10, ZDHHC1, ZDHHC14, ZDHHC23, ZDHHC24, ZFYVE28, ZMYND12, ZNF133, ZNF138, ZNF180, ZNF185, ZNF213, ZNF267, ZNF324B, ZNF33A, ZNF367, ZNF404, ZNF425, ZNF45, ZNF484, ZNF500, ZNF524, ZNF526, ZNF546, ZNF554, ZNF575, ZNF579, ZNF585A, ZNF619, ZNF696, ZNF697, ZNF70, ZNF774, ZNF785, ZNF804A, ZNF83, ZNF853, ZNF891, ZNHIT2, ZWINT, ZXDA
